Paper: PMC8841870
Source: Rummagene, which extracts columns of genes from supplementary tables. Genes are given as human symbols even where the study used another organism, and not in the table's order.

Column: fonc-12-810058.nxml--Corresponding_Proteins
Caption: and their function in the NER pathway and of POLH are summed up in **Table 1**  XP genes with corresponding clusters, their encoding proteins and their functionality in the NER pathway and translesion synthesis, respectivelyXPAXPFXPGXPBXPCXPDXPEXPVERCC1
Genes (8): ERCC3 ERCC4 XPA POLH ERCC2 ERCC1 XPC ERCC5

Column: DataSheet_1.docx-2-Gene_in_TIS_score
Caption: plus the scope of the computed scores of the utilized cohorts are listed in **Table S1**  Click here for additional data file
Genes (15): LAG3 IDO1 CCL5 CXCR6 CD8A CD274 CXCL9 PDCD1LG2 STAT1 TIGIT PSMB10 CD276 CMKLR1 CD27 NKG7

Column: DataSheet_1.docx-5-Parameter
Caption: plus the scope of the computed scores of the utilized cohorts are listed in **Table S1**  Click here for additional data file
Genes (13): CXCL13 XPA ERCC1 ERCC5 POLH ERCC3 CD274 CD8A ERCC4 XPC ERCC2 CXCL9 DDB2
